Paper: PMC6565558
Source: Rummagene, which extracts columns of genes from supplementary tables. Genes are given as human symbols even where the study used another organism, and not in the table's order.

Column: MGG3-7-e693-s001.xlsx-Table_S2-gene
Caption: further analysis. The number of paired‐end reads in each sample is shown in Table **S1**  Click here for additional data file
Genes (273): ABCB5 ACAN ADGRA1 AFP AKR1B10 ALKAL1 AMHR2 ANGPTL6 ANLN AQP8 ASPM ATP6V0D2 BMP10 BMPER BPIFB1 BPIFB2 BTNL8 BUB1 BUB1B C14orf180 CA12 CCBE1 CCNB1 CCNB2 CCNE1 CD109 CD1D CD24 CD5L CDC20 CDC25C CDCA2 CDCA5 CDCA7 CDCA8 CDK1 CDKN3 CELSR3 CENPA CENPE CENPF CENPI CENPM CEP55 CFP CHGA CKAP2L CLEC1B CLEC2L CLEC4G COCH COL11A1 COL22A1 COL24A1 COL2A1 COL6A6 COX7B2 CPLX2 CRHBP CSMD1 CSPG5 CST1 CTHRC1 CTSV CXCL14 CYP17A1 CYP1A2 CYP26A1 DCAF4L2 DEPDC1 DIO2 DKK1 DLGAP5 DRP2 DTL DUSP9 DYNC1I1 E2F1 E2F7 E2F8 EBF2 ELFN2 EME1 EMX1 EPO EPS8L3 ESM1 EXO1 FAM133A FCN2 FCN3 FER1L5 FER1L6 FSTL4 GABRA2 GAD1 GALNTL6 GDF2 GINS1 GNAZ GPC3 GPR158 GPR88 GTSE1 GUCY2C H3C8 HAMP HHIP HJURP HMMR HOXA10 HOXA11 HOXA13 HOXA6 HOXD1 HOXD4 HOXD9 HPSE2 HTR4 IBSP IGF2BP1 IGF2BP3 IL33R ILDR2 INS-IGF2 ISX KCNE5 KCNH6 KCNN2 KIF14 KIF15 KIF18A KIF18B KIF20A KIF23 KIF2C KIF4A KIFC1 LRRTM1 LY6H LYPD2 LYPD8 MAEL MAFA MAGEA1 MAGEC2 MAP3K15 MAP7D2 MAPK8IP2 MAPT MARCO MCM10 MCOLN3 MELK MEP1A MESP2 MGAM MISP MKI67 MKRN3 MRAP2 MT1E MT1F MT1G MT1H MT1M MT1X MT2A MTUS2 MUC13 MUC15 MUC5B MUC6 MYBL2 MYBPH MYO18B MYO1A MYOM2 NCAPG NCAPH NEK2 NKX3-2 NNMT NQO1 NRCAM NRXN1 NUF2 NXF3 NXPH4 OIP5 OR51E1 OTX1 PBK PEG10 PGA3 PGC PI3 PITX1 PLP1 PMP2 PNPLA5 POLQ POPDC3 PPP2R2C PPP4R3C PRC1 PRIMA1 PTH1R PTTG1 PVALB PXDNL RAB25 RAD54L RDM1 RIBC2 RUMY3 RUMY4 S100P SAA1 SAA2 SACK1F SEPTIN3 SFN SGO1 SHOX2 SIX1 SIX2 SKA3 SLC44A5 SLITRK6 SMC1B SOX11 SOX2 SP8 SPC24 SPINK1 SPINK5 SSTR5 STAB2 STMND1 SYT9 TBX4 TCF19 TDRD5 TERT TEX19 TGM3 THBS4 TINAG TLX1 TM4SF19 TM4SF20 TMEM132C TMEM145 TOP2A TREH TRIM71 TRIP13 TROAP TTK UBE2C UBE2T UCHL1 UGT2B11 UNC13A UPK3A VCX WNT3A ZAN ZIC2 ZIC5 ZNF730 ZNF99

Column: MGG3-7-e693-s001.xlsx-Table_S3-matchtogene
Caption: further analysis. The number of paired‐end reads in each sample is shown in Table **S1**  Click here for additional data file
Genes (249): A2M ACSM1 ADGRA1 ADH1B AGBL4 AKR1B10 AKR1C2 AMHR2 AMPD1 ANLN ARFGEF3 ARHGEF39 ATAD2 ATG12 ATP6V0D2 B3GALT5 B3GNT5 BEST1 BMP10 BUB1 BUB1B C1QL4 C1QTNF6 CA12 CCBE1 CCDC34 CCNB1 CCNE1 CCNF CD109 CD1D CD209 CD5L CDC25C CDC45 CDCA2 CDCA5 CDCA8 CDHR2 CDK1 CDKN3 CDT1 CENPA CENPE CENPF CENPI CEP55 CFP CFTR CHRM3 CKAP2L CLDN10 CLDN14 CLEC1B CLEC4G CLEC4M CLIC6 CLSPN CREG2 CRHBP CSMD1 CSMD2 CTSV CXCL14 CYFIP2 CYP1A2 CYP26A1 DACH2 DEPDC1 DGKI DLGAP5 DPP10 DRP2 DTL DTX1 E2F1 E2F7 E2F8 EBF2 EGLN1 ELFN2 EMX1 EPHB1 EPO ERLIN1 ESCO2 ESM1 EVX1 EXO1 EYA1 FBXO43 FCN3 FER1L6 FGB FSTL4 GALNTL6 GDF2 GINS1 GNAO1 GNAZ GPC3 GPM6A GREB1 GSDMC GSTM2 HAMP HEPACAM HHIP HJURP HMMR HOXA10 HOXA11 HOXA13 HOXD4 HP IBA57 IDO2 IGF2BP1 IGF2BP3 IL1A IL33R ILDR2 IRX5 KCNE5 KCNJ16 KCNN2 KIF14 KIF15 KIF18A KIF18B KIF23 KIF2C KIF4A KNL1 LRRTM1 LYPD2 MAFA MAGEA1 MAGEA12 MAPK8IP2 MARCO MCF2L2 MCM10 MDK MELK MEP1A MESP2 MID1IP1 MKI67 MKRN3 MT1E MT1F MT1G MT1H MTNR1B MTUS2 MUC6 MYBL2 MYO18B MYO1A NAAA NAP1L1 NCAM2 NCAPH NDST3 NEIL3 NEK2 NNMT NRDE2 NRXN1 NTF3 NUF2 OTX1 PALLD PBK PCDHGA1 PEG10 PIR PITX1 PLA2G6 PLIN2 PLP1 PLXNC1 POLQ POTEI POU6F2 PRIMA1 PRR11 PRSS8 PRUNE2 PTH1R PTTG1 PVALB PXDNL RAB25 RAD51AP1 RDH8 RNF220 ROBO1 SAA2 SACK1A SACK1D SACK1F SAMD11 SERPINA3 SFRP5 SGO1 SGO2 SHOX2 SIX1 SIX2 SIX4 SLC7A11 SLITRK6 SOX10 SOX2 SP8 SPC24 SPC25 SPINK1 SPINK5 SSX1 STK3 STRIP2 SYT10 SYT9 TBX4 TDRD1 TFAP2A TGM3 TH TINAG TLCD3B TLX1 TNKS TOP2A TPRA1 TREH TROAP TTK UBE2T UGT2B11 UNG UPK3A XRCC2 ZFPM2 ZIC2 ZIC5 ZNF726

Column: MGG3-7-e693.nxml--Unnamed_0
Caption: group of Metallothionein genes as biomarkers (down‐regulated in tumor samples), including metallothionein 1E,1F,1G,1H,1J,1M,1X (Table **3**)  Biomarker‐Metallothionein expression and significance level identified using references and de novo assemblyGenes from referenceENSG00000205364ENSG00000255986ENSG00000125144ENSG00000187193ENSG00000205358ENSG00000198417ENSG00000169715ENSG00000125148ENSG00000205361ENSG00000260549Genes from trinity
Genes (7): MT1E MT1F MT1G MT1H MT1M MT1X MT2A
